Source: Rummagene, which extracts columns of genes from supplementary tables. Genes are given as human symbols even where the study used another organism, and not in the table's order.

Genes (48): ACTN4, AHNAK, ALDH1L2, AMY2B, ANXA4, ANXA5, BLVRB, CNPY2, COX6B1, CTRC, CYCS, DCN, DYNC1H1, EEF1A1, EIF3G, FGB, FLNA, GCG, H4C1, HBB, HIBADH, HNRNPA2B1, HNRNPF, HSPA8, HSPG2, INS, LAMB1, LGALS1, LMNB2, MCCC2, MT1A, PARK7, PCK1, PLA2G1B, PLS3, PPT1, PRELP, RAN, RPL38, RPLP0, RPS3A, RPS8, S100A10, TPM2, TUBB4B, VIM, XRCC5, YWHAQ
Column: v1.xml-Table_1-GeneSymbol

Paper: PMC2775073
